Source: Rummagene, which extracts columns of genes from supplementary tables. Genes are given as human symbols even where the study used another organism, and not in the table's order.

Genes (24): PIP5K1A, PIP5K1C, ACTB, NUP54, SMAD4, IL6R, SIRT1, LDHA, HNRNPC, FIP1L1, CCNE2, NUP58, GEMIN5, NUP98, PIP4K2A, SNRPD3, PRRX1, PLCD3, EGFR, MDM4, NUP93, BCL2L11, LEF1, CDK6
Column: jbr-39-2-155-S1.pdf-1-Supplementary_Table_1

Paper: PMC11982685
